Gene lists read by software from the paper's tables and supplementary files (Rummagene). Names were converted to human gene symbols, whatever the organism studied; row order is not kept.

Genes (12): CCM2L, CH25H, CLDN5, DLL4, EPN3, GJA5, IGFBP6, PCDH17, PGF, RASIP1, TSPAN18, UNC5B
Column: jci-134-169441-s104.xlsx-Figure_4A-Unnamed_0

Genes (25): AKT2, ATF3, CACNA1A, CACNA2D1, CACNG6, CACNG8, CCND1, CCND3, CDKN1A, CDKN2A, CDKN2B, CEBPB, CXCL8, DHCR24, GADD45B, GATA4, HIPK2, IFNB1, IKBKE, IKBKG, IRF3, PML, PPM1J, RRAS2, SMAD6
Column: jci-134-169441-s104.xlsx-Figure_4D-Unnamed_0

Genes (15): ATP6V1C1, CHMP2B, FOXK1, GABARAPL2, MTCL2, PIKFYVE, RAB1A, RAB7A, RB1CC1, SCFD1, TP53INP2, VPS13A, VPS13C, VPS26A, VPS36
Column: jci-134-169441-s104.xlsx-Figure_5D-Unnamed_0

Genes (21): ALDOA, CBFA2T3, COX6C, CYCS, ENO1, ENO2, GPI, HK1, HK2, MDH1, MT-CO3, PDHA1, PFKL, PFKP, PGAM1, PKM, SDHAF3, SDHD, SUCLA2, TPI1, UQCRB
Column: jci-134-169441-s104.xlsx-Figure_6D-Unnamed_0

Genes (20): BGN, BMP4, CDH5, CLDN5, CNN1, COL1A1, COL1A2, COL3A1, ENG, FABP5, FBLN5, FN1, GJA5, ICAM1, LOXL1, NOS3, S100A4, SERPINE1, SNAI1, TAGLN
Column: jci-134-169441-s104.xlsx-Supplemental_Figure_4B-Unnamed_0

Paper: PMC10836802
